Paper: PMC13579852
Source: Rummagene, which extracts columns of genes from supplementary tables. Genes are given as human symbols even where the study used another organism, and not in the table's order.

Column: 40164_2026_825_MOESM2_ESM.xlsx-Table_S6-Table_S6_220_shared_genes_enriched_in_the_HCNV_group
Genes (213): RBFOX2, NIPAL1, CALR, TOMM34, H2AZ2, SELENOI, SYNC, HMGCS2, SEM1, NDUFV3, PIGT, MAML2, DPM3, UPK1B, ERLIN2, HS6ST2, PAFAH1B3, SDK1, RNASE1, PSMD11, TRAPPC9, ST3GAL4, TLE5, CALU, TCF12, H2AZ1, PAM16, ITCH, BAMBI, CISD3, RSRC1, WDFY3, BIRC6, HMGN4, ACSL1, ARHGAP29, PLA2G2F, MUC1, TMEM45B, EMX2, RARRES1, TBC1D8, TAGLN2, CCSER1, FN1, KDELR3, TRPM4, FCHO1, CASP2, RNASEH2A, PHACTR4, NSD3, STMP1, PSMA6, POLR2G, GNG10, H2AJ, MYO1D, ETV6, DNMT1, VPS13B, PHF14, PCNA, RERE, C1orf122, NT5C2, HOPX, RBIS, CCDC34, FBLN1, C2orf68, EPB41L1, UPK1A, CRCT1, ANO10, MAP4K3, GDPD3, CD96, ZMPSTE24, PDXK, ANXA9, SPINK1, MTHFD2, LRBA, TYMS, KLHDC7A, EXOC4, TMPRSS2, LYZ, SPIDR, ELOB, NUP107, SEMA5A, UXS1, EIF4EBP1, UPK3A, ABCD3, SPRR3, MICOS13, UBE2V1, RALBP1, MICOS10, KRT14, CD24, GOLT1B, CTPS1, H4C3, HSPA1B, ALAS1, ERBB2, AGAP1, GGCT, ACOXL, GXYLT1, TRAPPC5, BCAT2, CALD1, DAB2, STEAP2, TMEM41A, UPK2, TK1, MYCL, CAPN5, PYCR1, SCNN1B, NAALADL2, RTN3, CNGA1, CERCAM, BCAS3, USP14, PRKCE, GSTM2, LRMDA, PTN, WDR24, SLC2A6, SEPTIN9, ZNF486, SDC4, NQO1, RPA3, TANC2, PODXL2, STMN1, CPM, PHACTR2, C1QTNF6, VGLL1, P4HB, SGCE, MACROH2A1, TXNIP, PMM1, MCM7, TUFT1, MESP1, UGGT2, SH3KBP1, JPT1, U2AF1, EXOC6B, ZNF703, RPN2, PTPRM, TNNC1, GINS2, ACAA2, NUP210, SLC44A2, DYNC2I2, MCM5, GRHL3, MAGEA3, BHMT, GSTM3, SLC50A1, PLPP5, ACACA, HMOX1, CAV1, H1-2, RAD51B, TMEM117, PHGDH, CENPX, CST6, PLEKHA7, TBX2, DEK, FBXO6, RHOF, PLEKHJ1, TBC1D5, SLC39A7, TM7SF2, ACER2, NME2, SDHAF1, KNOP1, LCN2, DEGS1, RNASEK, PARD6B, COXFA4L3, SEPTIN7, NPAS2, CIAO2B, ACOX1, DHCR24, TMEM106C, ANO6

Column: 40164_2026_825_MOESM2_ESM.xlsx-Table_S7-Table_S7_54_genes_significantly_associated_with_survival_in_univariate_Cox_regression_analysis
Genes (51): RSRC1, FBXO6, ARHGAP29, PLA2G2F, RNASEK, CALD1, CPM, RAD51B, PIGT, RTN3, FN1, SYNC, RHOF, SGCE, KLHDC7A, SLC2A6, VPS13B, P4HB, AGAP1, SEPTIN7, SPINK1, CAV1, ETV6, NQO1, VGLL1, TBX2, DEGS1, PSMD11, CD96, MTHFD2, CALR, CERCAM, RPN2, CTPS1, PAM16, ALAS1, DHCR24, DPM3, PYCR1, PHACTR2, NPAS2, TLE5, PTPRM, PHGDH, CALU, STEAP2, EXOC4, ACOXL, MYO1D, ACACA, RBFOX2
